Paper: PMC12451366
Source: Rummagene, which extracts columns of genes from supplementary tables. Genes are given as human symbols even where the study used another organism, and not in the table's order.

Column: mmc5.docx-0-Selected_variables
Genes (19): EFHD2, NR3C1, C19orf33, CYCS, SRGAP1, MPLKIP, GNAL, H4C11, RPLP2, ITPKC, SYT7, RPL12, CA9, SEMA3B, FLII, ANKRD18B, IRF6, ZNF574, ZNF691
